Paper: PMC8404376
Source: Rummagene, which extracts columns of genes from supplementary tables. Genes are given as human symbols even where the study used another organism, and not in the table's order.

Column: v1.xml-Table_1-Gene_or_Pathway
Genes (10): CEBPA DDX41 ETV6 GATA2 IKZF1 PAX5 RUNX1 SAMD9 SAMD9L TP53
